Paper: PMC11001855
Gene lists read by software from the paper's tables and supplementary files (Rummagene). Names were converted to human gene symbols, whatever the organism studied; row order is not kept.

Column: 41598_2024_Article_58704.nxml-Table_1-Genes
Genes (5): TWIST1, YAP1, SMAD3, GAPDH, LATS2

Column: 41598_2024_58704_MOESM1_ESM.docx-0-Unnamed_0
Genes (5): LATS2, SMAD3, TWIST1, MST1, YAP1

Column: 41598_2024_58704_MOESM1_ESM.docx-1-Unnamed_0
Genes (6): MST1, SMAD3, YAP1, LATS2, TWIST1, ENO2
